Paper: PMC11416093
Gene lists read by software from the paper's tables and supplementary files (Rummagene). Names were converted to human gene symbols, whatever the organism studied; row order is not kept.

Column: MCO2-5-e710.nxml-TABLE_2-Unnamed_0
Genes (14): ALCAM CD33 CD36 CD44 CD70 DPP4 IL3RA ITGA6 ITGB1 ITGB3 KIT PLAUR PROM1 THY1
